Paper: PMC10860308
Gene lists read by software from the paper's tables and supplementary files (Rummagene). Names were converted to human gene symbols, whatever the organism studied; row order is not kept.

Column: 12862_2024_Article_2203.nxml-Table_1-Gene_name
Genes (5): HSPA8, HSPA5, HSPA9, HSPA4L, HSP90B1
